Gene lists read by software from the paper's tables and supplementary files (Rummagene). Names were converted to human gene symbols, whatever the organism studied; row order is not kept.

Genes (219): LDHB, RGS5, SERPINA6, TF, MBD3L1, TNC, CFB, HBQ1, MAN1A1, SPP2, C1S, MYH2, STAT5B, USP37, TPI1, CAPN3, GUCY2C, HBA1, FTL, ITGB2, OPTN, ITIH4, TRIM26, S100A10, GGTA1, PLAGL1, MRPS18B, F2, MAOB, LIMA1, HAPLN1, ACY1, SPAST, PF4, HBB, RPL22, FLOT1, F12, SH2D1A, GSN, PROC, RYR1, GHSR, SYK, ACTA1, DMD, KPNA7, CSF2, TUBA1A, AMY2A, EEF1B2, PGK1, ITIH1, CTSB, DES, PDZD11, GPI, CFL1, SPEF2, MSN, POU5F1, APOC3, AHSG, CAPNS1, CRYAA, APCS, ATP1A2, SERPINA7, CAP1, CYP11A1, CD40, TTR, F9, TXN, ABCF1, RNH1, S100A6, CASS4, HPX, MYO6, TPM4, RAG1, CCHCR1, CYP11B1, TGFBI, PPARGC1A, VWF, RBP4, VCL, CTSH, RPL7L1, GPX5, HP, IGFBP2, C3, ADCYAP1, SERPINE1, SERPINB1, BIRC5, PRDX2, B3GALNT1, RTF2, TOP2A, HSP90AA1, CAMK2D, NLN, CALR, CAT, ANXA1, H1-6, AMBP, WDR62, PRKAR1A, COX5B, DPM1, H3-3A, ACO2, APOE, ATM, HADHA, ANXA2, PRSS1, KDM5C, CHI3L1, PPIA, ENO3, SLC9A1, VIM, ASPA, GAPDH, PSME2, ANPEP, DCN, FSHB, MDC1, UCP2, ACTB, APOM, SOD1, HSP90B1, SERPINA1, UBA52, FBN1, F5, C5, ACP5, S100A12, UCHL3, GGT1, PFKM, HSPB1, H4C1, ARHGEF2, CHGA, APOA1, ANXA4, OVGP1, CILP, NME2, ATP2A2, FASTKD4, NEFL, B3GNT5, VTN, MYOCD, MB, TUBB, C1QA, FGB, LTF, AHCY, ACAN, FMOD, ZAN, MFGE8, CLU, DPYD, MYH7, ZP3, CTSD, SUCLA2, PLG, CFD, TGFBR3, DHX16, ALB, TMPRSS15, IL12RB2, SMAD4, C7, FCN2, PI3, ENPEP, GNAS, CSTB, MYL6, HSPA1B, ITIH2, B2M, HK2, HSPA1L, PRDX6, SLC7A2, TFIP11, PGS1, APOA4, COX6C, SPATA18, MYH1, NOS3, TUBA1B, CXCL8, ETFDH, DDX4, LDHA, VARS2, DLD, FSHR, GSTO1
Column: pone.0212662.s002.xlsx-Table_S1-Unnamed_2
Caption: of 1,340 unique peptides corresponding to 232 proteins were identified across all 34 samples (**S2 Table**)  Detected synovial fluid proteins.(XLSX)  Click here for additional data file

Genes (207): UBA5, TUBB, ADCYAP1, CTSH, PDYN, MYH1, GNAS, HBQ1, PRDX6, CHI3L1, SPEF2, RGS22, S100A16, FASTKD4, PLG, SERPINB1, TF, CILP, UCP2, FBN1, CXCL17, MBD3L1, VIL1, APCS, TUBA1B, VIM, SERPINA6, COX6C, VTN, CFB, ASPA, GUCY2C, HSPA1B, F13B, CAPN3, HBA1, MB, LTF, WDR62, KDM5C, B3GNT5, LDHB, CALR, RNH1, MAOB, HSP90AA1, PGLYRP2, PLAGL1, APOA1, CSTB, RPL22, NLN, CTSD, PRSS1, SERPINA1, LDHA, AHCY, TRIM2, RBP4, CAP1, RTF2, PIANP, HP, IKZF5, NME1-NME2, CHGA, FCN2, TGFBR3, CRYAA, EEF1B2, H3-3A, S100A10, APOA4, ACAN, BIRC5, AMBP, VCL, FGB, CFD, ACY1, ACTA1, HS6ST3, HADHA, SYK, MDC1, CFL1, PSME2, RAG1, PFKM, ITGB2, DPM1, HK2, OVGP1, TOP2A, B3GALNT1, TTR, GAPDH, MSN, ANXA1, CTSB, ITIH1, TFIP11, TXN, APOC3, GSN, RPL7L1, ZP3, TGFBI, PGS1, COA8, HPX, ITIH4, APOE, DMD, CAMK2D, CCHCR1, TPI1, CSF2, AHSG, DES, HSPA1L, DPYD, PRKAR1A, SOD1, KPNA7, SH2D1A, ETFDH, SERPINA7, FMOD, VARS2, HAPLN1, MAN1A1, HBB, HSPB1, PF4, ABCF1, ATM, CLU, SERPINE1, ALB, CAT, SUCLA2, SPP2, MYO19, PPARGC1A, S100A12, DLD, ATP1A2, C19orf84, GPI, MRPS18B, OPTN, RYR1, TUBA1A, ARHGEF2, PI3, HSP90B1, ENO3, VWF, AMY2A, FTL, PROC, ITIH2, TNC, DHX16, ATP2A2, FLOT1, FSHR, GSTO1, PRDX2, PGK1, SLC52A3, GGT1, GPX5, TMPPE, SPATA1, MYOCD, ANXA2, PPIA, CASS4, ENPEP, MYL6, ACO2, H1-6, NOS3, STAT5B, GGTA1, B2M, ACP5, MFGE8, SPAST, APOM, ZAN, GHSR, CD40, IGFBP2, ACTB, CAPNS1, SMAD4, ANPEP, DCN, TPM4, UCHL3, COX5B, USP37, ANXA4, POU5F1
Column: pone.0212662.s002.xlsx-Table_S1-Unnamed_3
Caption: of 1,340 unique peptides corresponding to 232 proteins were identified across all 34 samples (**S2 Table**)  Detected synovial fluid proteins.(XLSX)  Click here for additional data file

Genes (61): IGFBP2, ITIH1, S100A6, APOE, H4C1, PGK1, ITIH2, VARS2, VTN, MRPS18B, WDR62, HBB, PLG, USP37, HBA1, SERPINA1, APOC3, HP, CAT, CTSH, C7, CFL1, HPX, PROC, TUBA1B, ETFDH, OVGP1, MB, F2, SERPINA7, VIM, CFB, SERPINB1, FCN2, IL12RB2, APOA1, HSP90AA1, AMBP, ALB, TF, CLU, F5, TTR, PGS1, F12, MYH1, MYH7, APOA4, ATP1A2, CILP, ACTB, MSN, LDHA, ASPA, PRKAR1A, CFD, ANXA1, TFIP11, PPIA, ITIH4, PRSS1
Column: pone.0212662.s003.xlsx-Table_S2-Unnamed_2
Caption: experimental groups (i.e. ACLT, BEAR and Intact) and / or between the time points (**S3 Table**)  Significant differentially abundant proteins between groups.(XLSX)  Click here for additional data file

Genes (57): USP37, ALB, HBB, ATP1A2, ETFDH, MYH1, CTSH, ITIH4, SERPINB1, CAT, AMBP, FCN2, HPX, ITIH2, ANXA1, TF, PLG, APOE, APOA4, HP, ACTB, VTN, IKZF5, VIM, VIL1, MRPS18B, IGFBP2, HBA1, PROC, ITIH1, WDR62, TFIP11, PGK1, CFL1, MB, MSN, CILP, PPIA, PRKAR1A, S100A16, ASPA, CFD, LDHA, HSP90AA1, CLU, APOA1, OVGP1, SERPINA1, APOC3, TTR, PGS1, F13B, PRSS1, SERPINA7, VARS2, CFB, TUBA1B
Column: pone.0212662.s003.xlsx-Table_S2-Unnamed_3

Paper: PMC6396923
